Paper: PMC11702540
Source: Rummagene, which extracts columns of genes from supplementary tables. Genes are given as human symbols even where the study used another organism, and not in the table's order.

Column: nihpp-2024.12.12.628015v1.nxml--Antibody
Genes (10): ABCD3, GNPAT, PEX3, FAF2, ATF4, AGPS, PEX19, ATF6, PEX5, PEX10

Column: media-2.xlsx-Common_Significant_Hits-Gene_Symbol
Genes (267): ABHD5, CIB4, HADHB, ICAM5, SMG1, UTP20, NBPF8, CPT2, FHIP1A, TSR3, SIVA1, CAB39, CAND1, VAPA, DAZAP1, PTMA, NBPF14, LACTB2, CNIH1, SRP54, UBA1, LPCAT1, PSMC6, CLASRP, DDIT4, USP17L2, ROCK1, SLC36A1, PRRC2C, ZYG11B, CTPS1, ACTR8, CCAR2, ELOVL5, OPRL1, PRR14L, PNO1, ITPRIP, AP3B1, HSP90AB1, SOS2, MIA2, SF3B4, ZBTB1, DOT1L, ANKRD52, SEH1L, GGPS1, ELP3, HSF1, UFC1, RNF145, PAH, HSD17B11, RSRC2, MORF4L1, BRI3, MED19, RB1, KANSL3, SREBF2, INSIG1, PPCS, EIF4G2, GLRX3, ZFAT, NMT1, MVK, SPDYE2B, SPTBN1, AP3D1, STARD7, NSUN7, FURIN, ECHS1, SAP30, COX7C, PNLIPRP1, TRIP11, BUB3, RBM17, ARID4B, GTPBP3, RAN, LAPTM4A, CYB5B, BBX, NCAPG2, GNPAT, DHX15, HNRNPC, SAP25, CT45A1, ANKRD20A1, GPBP1, HCFC2, STIP1, PA2G4, NAE1, HNRNPH1, GINM1, RB1CC1, BAX, CFL1, MDH2, NSD1, APLF, TMEM115, CSTPP1, GK, NALF2, PEX1, SYNGAP1, PEX7, BRWD1, CERS2, APOL2, BPTF, SREBF1, NUP54, DOCK7, CLNS1A, CTCF, RRAGA, CT45A2, CEP164, ZFR, SRCAP, PRRT4, ACSL3, ARCN1, KDM5A, VKORC1L1, MGAT2, RAB5C, HNRNPU, MYT1, MRPL3, YBX1, STUB1, PHIP, LHFPL4, TIMM21, TAF11, GPD1L, HECTD1, GNAS, APH1A, SERPINB7, EPGN, EXOC8, SLC38A2, TBCD, CREBBP, TMED10, RTN4, LPCAT3, CDC42, NCOR1, TBL3, BAG6, RAB6A, CDK5RAP3, DDX5, RLF, TSPAN14, ALKBH5, RER1, IQCC, RUMY2, NHP2, ATF4, TMEM120A, CEP55, ATE1, SETD2, VPS11, SPDYA, IKBKG, HIC2, COPA, GOSR2, CAMK2A, FAR1, UBE2D3, LDHA, GPS1, HAND2, RPRD1B, VHL, MAPKAPK5, DRAXIN, CTBP1, TARS2, YTHDC1, MBOAT2, PCSK7, CIMIP4, RNF213, PUS1, EIF3D, TAF5L, PPP3R1, KLF11, TMED2, FAS, MGA, RPS12, POLB, KTN1, RBM4, HSPA8, ATG4C, FPGS, DNAJB14, FADS2, NELFA, CCZ1B, HNRNPA1, CHP1, DOCK6, STARD3, CCT4, RUMY1, GPATCH8, ZMAT3, KIF14, POTEE, PON2, CELA3B, SF3B1, ABCB1, PPP2R2A, QRICH1, RSBN1L, DIDO1, HNRNPK, PHF23, RNF133, PDAP1, LHX2, ITGA3, TKT, SIKE1, REST, COPS7B, USP10, CT45A3, COX20, DHCR24, NPAT, PIK3CA, THRAP3, ELAVL4, GINS1, SEC23IP, CFAP90, NBPF10, RPL36A, COMMD8, SOCS6, MOGS, ADIRF, NPPB, GAGE12G, MAGEA11, LSM12
